Paper: PMC10544211
Gene lists read by software from the paper's tables and supplementary files (Rummagene). Names were converted to human gene symbols, whatever the organism studied; row order is not kept.

Column: jciinsight-8-170845-s184.xlsx-Protein_FC-Unnamed_0
Caption: Supporting data values
Genes (9): PPP1R12B, YAP1, TPM1, CNN1, ROCK1, ITGA8, PPP1R12A, PPP1R14A, MYL9
